Paper: PMC9330609
Gene lists read by software from the paper's tables and supplementary files (Rummagene). Names were converted to human gene symbols, whatever the organism studied; row order is not kept.

Column: Table_1.docx-0-PTGS2
Caption: limma Bioconductor package (20). There were 587 FRGs downloaded from the FerrDb (shown in **Supplementary Table 1**)  Click here for additional data file
Genes (124): ACADSB ACSL3 ACSL4 AEBP2 AGPAT3 ALB ANGPTL7 ARRDC3 ASNS ATF3 ATF4 ATP5MC3 ATP6V1G2 BMAL1 BNIP3 BRD4 CA9 CBS CD44 CDCA3 CDKN1A CEBPG CHAC1 CISD2 CXCL2 DDIT3 DDIT4 DRD4 DRD5 DUSP1 EIF2S1 ENPP2 FH FTH1 FTL GDF15 GPAT4 GPT2 GPX2 GPX4 GRIA3 HAMP HAVCR1 HERPUD1 HIF1A HMOX1 HSD17B11 HSPA5 HSPB1 IL33 IL6 IREB2 ISCU JDP2 JUN KEAP1 KLHL24 LCE2C LPCAT3 LURAP1L LYRM1 MAFG MAP3K5 MAPK14 MLLT1 MMD MT3 NCF2 NCOA4 NF2 NFE2L2 NFS1 NOS2 OSBPL9 OTUB1 OXSR1 PCK2 PEX12 PEX3 PHF21A PLIN2 POM121L12 PRDX6 PSAT1 RELA RGS4 RPL8 SCD SELENOS SESN2 SETD1B SLC1A4 SLC2A1 SLC2A12 SLC2A3 SLC2A6 SLC2A8 SLC3A2 SLC40A1 SLC7A11 SLC7A5 SQSTM1 SRXN1 STAT3 STEAP3 TF TFRC TIMM9 TMBIM4 TP53 TP63 TRIB3 TSC22D3 TUBE1 TXNIP TXNRD1 UBC VDAC2 VEGFA VLDLR XBP1 ZEB1 ZFP69B ZNF419

Column: Table_1.docx-0-SCP2
Caption: limma Bioconductor package (20). There were 587 FRGs downloaded from the FerrDb (shown in **Supplementary Table 1**)  Click here for additional data file
Genes (102): ACO1 ACSF2 ACSL4 AHCY AIFM2 ALOX12 ALOX12B ALOX15 ALOX15B ALOX5 ALOXE3 AQP8 AR ATF4 ATG3 ATG4D ATG5 ATG7 ATP5MC3 BRD7 CARS1 CBS CHMP5 CHMP6 CISD1 CS CYBB DUOX1 DUOX2 EMC2 FADS2 FANCD2 FTH1 FTMT FXN G6PD GCLC GLS2 GOT1 GPX4 GSK3B HELLS HMOX1 HRAS HSF1 HSPA5 HSPB1 IDH2 IREB2 KDM3B KEAP1 KRAS LAMP2 LPCAT3 MFN2 MT1G MTF1 MTOR MUC1 NCOA4 NEDD4 NFE2L2 NOS2 NOX1 NOX3 NOX4 NOX5 NQO1 NRAS PARK7 PGD PHKG2 PML PPARA PRDX1 PRKAA2 RB1 RELA RPL8 SCD SIAH2 SIRT3 SLC1A5 SLC25A28 SLC38A1 SLC3A2 SLC40A1 SLC7A11 SQSTM1 SRC STAT3 TF TFAM TFR2 TFRC TGFB1 TP53 TSC1 ULK1 VDAC2 VDR ZFP36

Column: Table_1.docx-0-CGAS
Caption: limma Bioconductor package (20). There were 587 FRGs downloaded from the FerrDb (shown in **Supplementary Table 1**)  Click here for additional data file
Genes (114): ABHD12 ACOT1 ACSF2 ACSL4 AGPAT3 AGPS AKR1C1 AKR1C2 AKR1C3 ALDH3A2 ALOX12 ALOX15 ALOX5 AMN ARF6 ATF4 ATM AURKA BACH1 BECN1 BRD2 BRD3 BRD4 BRDT BRPF1 CAPG CD82 CDH1 CHP1 CP CTSB CYB5R1 CYP4F8 DCAF7 DECR1 DLD DNAJB6 EIF2AK4 EIF2S1 ELAVL1 ELOVL5 FADS1 FAR1 FBXW7 FLT3 FNDC5 FTMT GABPB1 GDF15 GLRX5 GPX4 HBA1 HDDC3 HIC1 HMGB1 HMOX1 HNF4A IL1B IL6 INTS2 IREB2 LIG3 LONP1 LRRFIP1 MAP3K11 MDM2 MDM4 MMP13 MTCH1 MTOR NCOA3 NEDD4L NFE2L2 NGB NNMT NR1D1 NR1D2 NR5A2 PANX1 PANX2 PEX10 PEX2 PEX6 PIK3CA PLIN4 POR PPP1R13L PRDX1 PRKCA PTEN RIPK1 RRM2 SCD SELENOI SIRT1 SLC2A14 SLC39A14 SLC3A2 SLC7A11 SMAD7 SP1 SQSTM1 STAT3 STING1 STK11 STMN1 TBK1 TF TFAP2A TFAP2C TTPA USP7 WWTR1 YWHAE

Column: Table_1.docx-0-MAPK14
Caption: limma Bioconductor package (20). There were 587 FRGs downloaded from the FerrDb (shown in **Supplementary Table 1**)  Click here for additional data file
Genes (107): ABCC1 ACSL4 ACVR1B AIFM2 AKR1C1 AKR1C2 AKR1C3 ALOX12 ALOX15 ANO6 AQP3 AQP5 ATF2 ATF3 ATF4 ATG13 ATG16L1 ATG5 ATM BAP1 BCAT2 BECN1 BID CAV1 CBS CDKN1A CDKN2A CDO1 CHAC1 CHMP5 CHMP6 DAZAP1 DPP4 EGFR EGLN2 ELAVL1 EPAS1 FTH1 FTL FXN FZD7 GABARAPL1 GABARAPL2 GCH1 GCLC GOT1 GPX4 HCAR1 HIF1A HILPDA HMGB1 HMOX1 HSF1 IDH1 IFNG KEAP1 LAMP2 LPCAT3 LPIN1 MAP1LC3A MAPK1 MAPK3 MAPK8 MAPK9 MIOX MTDH MYB NCOA4 NFE2L2 NOX4 NR4A1 NT5DC2 P4HB PARK7 PEBP1 PIK3CA PIR PLA2G6 PRKAA1 PRKAA2 PROM2 RPTOR RRM2 SAT1 SCD SIRT1 SIRT3 SLC11A2 SLC16A1 SLC1A5 SLC38A1 SNCA SNX4 SOCS1 SREBF1 SREBF2 SUV39H1 TGFBR1 TLR4 TNFAIP3 TP53 ULK2 WIPI1 WIPI2 YY1AP1 ZEB1 ZFP36
